Gene lists read by software from the paper's tables and supplementary files (Rummagene). Names were converted to human gene symbols, whatever the organism studied; row order is not kept.

Genes (252): ABHD17A, ACAA1, ACOT2, ACOX1, AKR1A1, AKR1B1, ANKMY1, APEX1, APLP2, ARID4B, ARIH2, ARRDC1, ASCC1, ASPSCR1, ASS1, ATG101, ATP13A2, ATP5MC1, ATP6V0B, ATXN2L, AURKB, BAX, BET1L, BMAL2, BPNT1, BTF3, CAAP1, CANX, CCDC74A, CCNB1, CDK5, CEP170, CEP68, CHMP2A, CNOT8, COMMD4, COPB2, COX7C, CPSF7, CRTC2, CSTF1, CUEDC1, CUTC, DAG1, DAZAP2, DDRGK1, DLAT, DUS3L, DYNC1I2, DYNC1LI2, DYRK1A, EEF2KMT, EGFR, EGLN2, EIF1AD, EIF3L, EIF4A3, EIF4E2, EIF6, ELF3, EMP3, ENOSF1, EXOSC2, FADS2, FAM219B, FANCD2, FANCI, FASTK, FASTKD1, FBXL19, FBXO3, FDPS, FHIP1B, FNBP4, FXYD5, G6PC3, GEMIN2, GEMIN7, GGA2, GIT2, GPX4, HBS1L, HDAC7, HDLBP, HELLS, HMCES, HMGA1, HNRNPA3, HNRNPC, HNRNPD, HNRNPH3, HP1BP3, HSF1, IARS1, IRF3, ITGA3, ITPRID2, KBTBD4, LAS1L, LRRC75B, LRRFIP2, LSM1, LTBR, LTO1, LZTR1, MATR3, MAZ, MDC1, MED22, METTL22, METTL23, METTL26, METTL5, MIB2, MICALL2, MIS12, MITD1, MLH1, MORF4L1, MPHOSPH9, MRPL2, MRPL55, MRPS27, NACA, NARS1, NBPF8, NDUFB10, NDUFV2, NFE2L1, NIT1, NKTR, NMD3, NME3, NOP2, NPEPPS, NUP85, OCIAD1, PABPC1, PANK2, PAQR4, PEG10, PEX5, PHKB, PHYKPL, PIGG, PIGW, PILRB, PLEKHG4, POLD3, POLR2E, PPIG, PPP1R35, PPP1R8, PPP2R1A, PPP2R2D, PRKAG1, PSMA4, PSMB5, PSMC3, PSMC5, PSME1, PTGES2, QRICH1, QSOX1, RAB34, RACK1, RAN, RBBP4, RBIS, RELA, REX1BD, RLIG1, RNF170, RNPEP, RPL13, RPL14, RPL17, RPL18, RPL26, RPL27, RPL35A, RPL5, RPL9, RPS11, RPS17, RPS19, RPS3, RPS3A, RSAD1, RSPRY1, S100P, SAT1, SCAMP3, SCRN3, SEC13, SERF1B, SF3B1, SGO1, SHMT2, SIKE1, SKP1, SLC16A3, SLC25A19, SLC35B3, SLC39A9, SMC4, SMG8, SMIM19, SNAPC5, SNRPE, SSBP2, SSRP1, SSX2IP, STK25, STRADA, STT3B, SULT1A1, SUPT6H, TAF9, TBX3, TCEAL4, TDP1, TFG, THOC2, THOC5, TMCO1, TMEM147, TMEM179B, TMEM63B, TOR2A, TOX4, TPM2, TTYH3, TXNRD1, TYSND1, UBAP2L, UBC, UBE2I, UBL5, UHRF2, UNC13D, UQCC5, USP8, WAC, WDR11, WDR41, YBX3, YY1AP1, ZKSCAN1, ZNF419, ZNF688, ZWINT
Column: 41598_2017_11036_MOESM2_ESM.xls-Supplementary_data_txt-Unnamed_4
Caption: upstream to the 5′ SS (section 4 in Supplementary Fig. S4a and Supplementary Data **S1**)  Dataset 1

Paper: PMC5585400
